Source: Rummagene, which extracts columns of genes from supplementary tables. Genes are given as human symbols even where the study used another organism, and not in the table's order.

Genes (18): DHX30 RBPMS DDX17 HDLBP STRAP SCAF11 BCLAF1 NR0B1 HNRNPA2B1 CCAR1 DHX36 FUS RBM25 THRAP3 RBM14 MATR3 ILF3 SFSWAP
Column: fimmu-11-579889.nxml--Gene
Caption: vs. S while in S/NS only 30% (n = 4/13) were downregulated (Figure 3). **Table 1**  Regulated RBPs in COPD vs. normal non-smokers and smokers: selected list with known functionsFUSTHRAP3DDX17SCAF11STRAPRBM14BCLAF1ILF3SFSWAPRBM25DHX36HNRNPA2B1CCAR1NR0B1RBPMSHDLBPMATR3DHX30

Genes (36): PAX3 HOXC13 POU3F3 MEF2A SOX15 OTX1 HOXD13 FOXP2 ONECUT3 HOXC10 CDX1 MEF2D OTX2 MEF2C E2F2 ONECUT2 ONECUT1 MEF2B MNX1 HOXB13 GRHL1 HOXD11 PAX7 IRF7 PROP1 TBP FOXC2 POU1F1 HOXC12 IRF1 LIN54 LMX1B HOXA13 ZNF384 HOXA10 ALX3
Column: Table_1.docx-0-Gene_Symbol
Caption: within promoter regions. Significant binding site enrichment for several TFs (Figure 6, listed in **Supplementary Table 1**)  Click here for additional data file

Genes (62): TARDBP CHTOP SPATS2 PELO EIF4E3 ZFP36L1 MECP2 DHX35 SPEN DQX1 SRRM4 IGF2BP3 CPSF4 WBP4 TAF15 EIF4E2 AKAP1 NOCT PAIP1 NANOS1 GRSF1 PABPC1L KHDRBS1 MSI2 LUC7L2 NOL3 IPO11 SMG9 CIRBP SRSF7 HDLBP MAGOHB FTO TNRC6A THOC5 CAPRIN2 GAPDH NCBP1 MYEF2 YTHDC1 HNRNPU U2AF1 RBMS1 EIF1B ELAVL4 RBM23 RBM18 HNRNPH3 TSLIG3A RBM45 POLR2G CRNKL1 CELF2 DDX17 ILF3 APOBEC3F PCBP2 SF1 BICC1 HNRNPM EIF2AK3 ADARB1
Column: Table_1.docx-2-Gene_Symbol
Caption: within promoter regions. Significant binding site enrichment for several TFs (Figure 6, listed in **Supplementary Table 1**)  Click here for additional data file

Paper: PMC7596416
